Paper: PMC12454543
Gene lists read by software from the paper's tables and supplementary files (Rummagene). Names were converted to human gene symbols, whatever the organism studied; row order is not kept.

Column: 10661_2025_14565_MOESM2_ESM.xlsx-Fe_Total_-_SSA-Data_selection; 10661_2025_14565_MOESM2_ESM.xlsx-Fe_Dissolved_-_SSA-Data_selection; 10661_2025_14565_MOESM2_ESM.xlsx-Mn_Total_-_SSA-Data_selection; 10661_2025_14565_MOESM2_ESM.xlsx-Mn_Dissolved_-_SSA-Data_selection; 10661_2025_14565_MOESM2_ESM.xlsx-Al_Dissolved_-_SSA-Data_selection; and 1 more
Genes (7): MSH5, BAG6, GPANK1, C6orf47, TBXT, PRB3, CLIC1
